Paper: PMC3984002
Gene lists read by software from the paper's tables and supplementary files (Rummagene). Names were converted to human gene symbols, whatever the organism studied; row order is not kept.

Column: v1.xml-Table_1-Gene
Genes (6): POMT2, LARGE1, FKRP, FKTN, CRPPA, POMT1
